Gene lists read by software from the paper's tables and supplementary files (Rummagene). Names were converted to human gene symbols, whatever the organism studied; row order is not kept.

Genes (84): AP1G1, BAG3, BIN2, C5orf22, CCT5, CD109, CDK6, CIAO1, COPA, COPE, CRELD2, CSNK2B, DCPS, DLST, EEF1A1, EFTUD2, EIF4H, EIF5A, EIF6, EML2, ENSA, FKBP2, GART, GBE1, GM2A, GOLGA3, HBB, HCFC1, HEXA, HMBS, HNRNPR, HNRNPUL2, HSPH1, IDI1, IRF2BP2, LTA4H, LZIC, MAN1A1, MAP7D1, NRP1, OTUB1, PDCD6, PHGDH, PLIN3, PLPBP, PLRG1, PPIE, PPP1CA, PPP1R7, PRDX4, PSMB7, PSMC3, PSMC6, PTGES3, PTPA, RHOA, RIDA, RPA1, RPIA, RSL1D1, RSU1, RUFY1, SAFB, SAMHD1, SDF2L1, SEC13, SEMA4A, SGTA, SLC3A2, SMARCC2, SPTAN1, SPTBN1, SSRP1, TCERG1, THOP1, TKFC, TNPO1, TPD52L2, TSN, TTC1, TYMP, WIPF1, XRCC5, YWHAQ
Column: 12885_2023_11428_MOESM7_ESM.xlsx-Detected_in_THP1-Mono_A549_only-Gene_Symbol
Caption: Supplementary Material 7

Genes (35): AHSG, AKR1B10, APOBR, BPIFB1, C1R, C2, CAPN1, CFH, CLEC3B, CLTC, CLU, CTSH, CXCL5, DAG1, EFEMP1, FGB, FN1, HMGB3, IGF2, IGFBP1, IGFBP2, KRT8, LGALS3BP, LRP1, MCM2, OAT, PPIH, RDX, STC2, TFPI2, TOP1, TUBB4B, UBQLN2, VAPA, VCAN
Column: 12885_2023_11428_MOESM7_ESM.xlsx-Detected_in_THP1-A549_Co_only-Gene_Symbol
Caption: Supplementary Material 7

Genes (176): ACTN1, ACTR3, AGT, AHNAK, AIFM1, AKR1A1, AKR1B1, ALDH9A1, ANP32B, ANXA2, APLP2, ARHGDIA, ARHGDIB, ARPC1B, ARPC2, ARPC5, ATP6V1A, B2M, BKGD, BLMH, BPNT1, BSG, BUB3, CA2, CAPG, CAPZA1, CAPZB, CAT, CCT4, CCT6A, CCT8, CD81, CDV3, CFD, CKB, CLEC11A, CLSTN1, CNPY3, COL9A2, CORO1A, COX17, CPSF6, CSRP1, CTSA, DDT, DDX17, DHX9, DPP3, DPYSL2, DYNC1I2, ECM1, EEF1D, EFHD2, EIF3J, EIF3L, EIF4B, EPRS1, ERH, EWSR1, EZR, FAF1, FDPS, FERMT3, FH, GAA, GANAB, GAPDH, GATM, GDI2, GGCT, GLO1, GNPDA1, GRN, GSN, GSTO1, H1-5, HDGF, HMGB1, HNRNPA1, HPRT1, HSP90AB1, HSPA5, IFI30, IGF2R, IGFBP7, ILF3, INPP5D, IQGAP1, KCTD12, KPNB1, KRT16, KRT2, LAP3, LMNA, LRRFIP1, MAN2B1, MARCKS, MAT2A, MATR3, MDH2, MMP9, MRC2, MYH9, NACA, NAXE, NHERF1, NME1-NME2, NUCKS1, NUDC, OLA1, P4HB, PARP1, PCBP1, PCNA, PDCD5, PDIA3, PDIA4, PDLIM5, PDXP, PEBP1, PFN1, PGAM1, PKM, PLOD1, PLOD3, PLS3, PPA1, PRDX1, PRDX3, PRDX5, PRDX6, PREP, PRKCSH, PSMA4, PSMA5, PSMB9, PTBP1, PTPN12, PTPRC, RBMX, RNASET2, RNH1, RNPEP, RPS12, SEC23B, SEC24C, SERPINF1, SET, SF3B3, SKP1, SNRPD2, SRGN, SSB, STIP1, SUPT16H, SYNCRIP, TARS1, TCOF1, TCP1, THBS1, THRAP3, TKT, TLN1, TMPO, TNFRSF1B, TPI1, TPP1, TPP2, TUBA1C, TXNDC12, UBA52, UBE2K, UBE2N, VCL, WARS1, YWHAZ
Column: 12885_2023_11428_MOESM7_ESM.xlsx-Detected_in_both-Mono_Co-Gene_Symbol
Caption: Supplementary Material 7

Genes (27): AKR1C2, ALDOC, ANG, CD44, CD59, CDH2, CRIP1, CSRP1, DCTPP1, GLOD4, GSR, HEXB, HNRNPK, HSPG2, LMAN2, NRP1, NSFL1C, PARK7, PCNA, PDIA3, PHPT1, PLAU, PRDX4, PRKCSH, S100A13, UBE2L3, VEGFC
Column: 12885_2023_11428_MOESM6_ESM.xlsx-Detected_in_A549-Mono_only-Gene_Symbol
Caption: Supplementary Material 6

Genes (31): AKR1A1, C1QBP, CD14, CFH, CNPY2, DENR, EEF1G, FGA, HPRT1, HSP90AB1, HSP90B1, IFI30, ILF3, KRT18, MMP2, MMP9, MYL6, NPM1, PCBP1, PDAP1, PDCD6IP, PPT1, PRDX6, PSMA1, PSMA4, RNH1, S100A6, STIP1, TUBB, VCP, YBX1
Column: 12885_2023_11428_MOESM6_ESM.xlsx-Detected_in_A549-THP1_Co_only-Gene_Symbol
Caption: Supplementary Material 6

Genes (59): ACTN4, AGR2, AKR1B1, ALDH1A1, ANP32B, ANXA2, AXL, C1S, C3, CFB, CLIC1, CLSTN1, CNBP, COL7A1, CTSZ, CXCL1, CXCL8, FLNA, FLNB, FN1, GAA, GAPDH, GLRX, GOLM1, GRN, HNRNPA1, HNRNPC, IGFBP1, IGFBP3, KRT8, LCN2, LDHB, LGALS3BP, LOXL2, MUC5AC, MYH9, NACA, NAXE, NME1-NME2, NUCB1, NUCKS1, PDCD5, PDIA4, PKM, PLS3, PNP, PSMB1, RTN4, SPTBN1, SRGN, SRSF1, TALDO1, THBS1, TKT, TPI1, TPP1, TXN, UCHL1, YWHAG
Column: 12885_2023_11428_MOESM6_ESM.xlsx-Detected_in_A549_Mono_Co-Gene_Symbol
Caption: Supplementary Material 6

Paper: PMC10544320
